Paper: PMC10993814
Source: Rummagene, which extracts columns of genes from supplementary tables. Genes are given as human symbols even where the study used another organism, and not in the table's order.

Column: v319.xml-Table_1-Protein
Genes (6): FKBP6, HORMAD1, HORMAD2, BRCA1, SYCP3, SYCP2
